Paper: PMC12127193
Source: Rummagene, which extracts columns of genes from supplementary tables. Genes are given as human symbols even where the study used another organism, and not in the table's order.

Column: fimmu-16-1560447.nxml-Table_4-Leading_edge_genes
Genes (8): RIDA IPO7 TSPAN14 SYK LYZ MPO PTK2 FETUB

Column: fimmu-16-1560447.nxml-Table_4-Unnamed_5
Genes (8): DSG3 UQCRC1 TSPAN14 ENTPD6 C8A ATP1A1 MUC5AC SYK

Column: fimmu-16-1560447.nxml-Table_4-Unnamed_6
Genes (7): HSP90B1 ATP1A1 KRT5 UQCRC1 FETUB PSMD13 ENPP6
